Paper: PMC10230831
Gene lists read by software from the paper's tables and supplementary files (Rummagene). Names were converted to human gene symbols, whatever the organism studied; row order is not kept.

Column: bjmg-25-2-bjmg-2022-0017.pdf-1-GENE
Genes (5): CTNNB1, PCLO, PEX5, PTPN23, ZIC2
